Paper: PMC4248291 (part 1 of 2)
Gene lists read by software from the paper's tables and supplementary files (Rummagene). Names were converted to human gene symbols, whatever the organism studied; row order is not kept.

Column: supp_gad.253302.114_Table_S4.xls-Sheet3-Unnamed_0
Caption: Supplemental Material
Genes (6): IRF1, ISG20, PSMB8, RNASEL, TAP2, TAPBP

Column: supp_gad.253302.114_Table_S3.xlsx-Cluster1-GeneName
Caption: Supplemental Material
Genes (962): ABCA2, ABCA9, ABCC1, ABHD11, ABHD12, ABTB1, ACACA, ACADM, ACADVL, ACAP1, ACOT11, ACOT7, ACP6, ACTR3, ACVR1B, ADAP1, ADAP2, ADCY7, ADGRE1, ADGRG1, ADSS1, AEBP2, AGAP2, AGO3, AGPAT2, AGPAT5, AGTRAP, AIF1, AKAP5, AKIRIN2, AKR1B10, ALDH16A1, ALDH1L1, ALDH2, ALG1, ALG10B, ALOX5, ALOX5AP, AMPD2, AMZ1, ANGPT1, ANKLE1, ANKRD13D, ANKRD24, ANKRD27, ANKS1A, ANO6, AOAH, AP1AR, AP1B1, AP1G2, AP1S3, AP3B1, AP4M1, APBB1IP, APEX1, APOA1, APOBEC1, APOBR, APOC1, APOE, ARAP1, ARF3, ARGLU1, ARHGAP15, ARHGAP25, ARHGAP30, ARHGAP4, ARHGAP45, ARHGAP6, ARHGAP9, ARHGDIB, ARHGEF1, ARHGEF18, ARHGEF2, ARHGEF6, ARID1A, ARID2, ARL6IP5, ARPC1B, ARRDC1, ASXL1, ATF1, ATIC, ATMIN, ATP10A, ATP11B, ATP13A2, ATP2A3, ATP6V1F, B4GALNT1, BAIAP2L1, BAK1, BANK1, BATF, BCAP29, BCL11A, BCL2L1, BCL2L14, BCL6, BEND3, BFAR, BFSP2, BID, BIN2, BIRC3, BLVRA, BRD7, BSCL2, BTK, C1GALT1, C1QA, C1QB, C1QC, C1QTNF1, C2, C2CD3, C3AR1, CACNB2, CAPG, CAPN3, CAPSL, CARNS1, CARS2, CASP1, CCDC22, CCDC28B, CCDC40, CCDC50, CCDC88B, CCL2, CCL24, CCL3, CCL4, CCL7, CCNB1, CD14, CD180, CD200R1, CD27, CD274, CD300LD, CD300LF, CD320, CD37, CD44, CD47, CD48, CD52, CD53, CD5L, CD63, CD69, CD79B, CD80, CD83, CD86, CDC34, CDK11B, CDK18, CDKN1C, CDKN2D, CEBPA, CEBPB, CEBPE, CELF2, CELF5, CENPO, CEP63, CEP83, CERS6, CES2, CFH, CFP, CHCHD4, CHD1, CHD1L, CHD4, CHD9, CHL1, CHMP4B, CHST12, CHTF8, CIAO3, CIB1, CITED1, CLASRP, CLEC10A, CLEC11A, CLEC4E, CLEC6A, CLEC7A, CLN6, CLNK, CLSTN3, CMTM7, CNNM4, CNPY3, CNTRL, COA4, COMTD1, COPG2, COQ2, COQ8A, CORO1A, CORO2A, COX15, CRLF2, CRLF3, CRTC1, CRTC3, CRYL1, CSF1R, CSF2RA, CSGALNACT2, CTF1, CTNS, CTPS2, CTSA, CTSB, CTSC, CTSS, CUEDC2, CUL1, CX3CR1, CXCL10, CXCR2, CXCR3, CYBA, CYFIP2, CYTH4, CYTIP, DAGLB, DAPP1, DAZAP2, DBP, DCAF8, DCLRE1C, DDB2, DDX11, DDX27, DDX51, DEF6, DENND1C, DENND2D, DENND4B, DEPTOR, DIDO1, DIRAS2, DLG4, DLK1, DNMT3B, DOCK10, DOCK2, DOK2, DR1, DSP, DTX3L, DUS3L, DYNLL2, E2F1, EBI3, EDEM2, EFHD2, EFNB1, EFR3A, EGLN3, EHBP1L1, EHMT1, EHMT2, EIF2AK4, EIF4B, ELAC2, ELF1, ELOVL1, ELP1, EPHB6, ERCC4, ERN1, ERP29, ETFA, ETV6, EVI2A, EXOSC5, EYA2, F13A1, F5, FAHD1, FAM124A, FAM168B, FAM181B, FAM185A, FAM20B, FBXO6, FCER1G, FCGR1A, FCGR2B, FCHO1, FDXR, FERMT3, FES, FFAR2, FGD2, FGD3, FGD4, FGFR3, FGR, FJX1, FLAD1, FLT3, FMNL1, FNBP1, FOLR2, FRMD8, FRRS1, FUT7, FUT8, FXYD2, FYB1, FZD9, GALK1, GALNT3, GALNT6, GATA2, GATM, GBX2, GCK, GCNT1, GCNT2, GFI1, GFRA2, GIGYF2, GIMAP5, GLIPR1, GNPDA1, GNPTAB, GPR132, GPR171, GPR65, GPR84, GPS1, GPSM3, GPX1, GRB2, GRIA3, GRIPAP1, GRK2, GRK3, GSE1, GSN, GTF2F1, GTF2F2, GTF3A, GUCA1A, GUCY1A1, GUSB, H1-2, H3-3A, H6PD, HACD4, HAGHL, HCK, HCLS1, HCST, HDAC2, HDGF, HELB, HES6, HGF, HINT2, HIRIP3, HK2, HK3, HLCS, HLF, HM13, HNRNPDL, HOOK1, HOXA9, HPGDS, HSF1, HSPA14, HSPA1A, HSPA4, ICOS, IDE, IDH2, IDH3G, IFI30, IFIH1, IFITM3, IFNGR1, IGFLR1, IGSF6, IGSF8, IKZF1, IKZF2, IL10RA, IL12A, IL15RA, IL17RA, IL17RE, IL18, IL21R, IL22RA2, IL3RA, IL4, IL4R, IL6R, IL7R, INAFM1, INCENP, INF2, INO80E, INPP5B, INPP5D, IQGAP2, IRAG1, IRAG2, IRAK1, IRAK3, IRAK4, IRF1, IRF5, IRF7, IRF8, IRGM, ISG20, ISYNA1, ITGA2B, ITGA4, ITGAL, ITGAX, ITGB2, ITGB3, ITGB7, ITIH5, ITPK1, IVNS1ABP, JADE2, JAKMIP1, JARID2, KAT8, KCNK12, KDM6A, KHDRBS3, KHK, KIF16B, KIF21A, KIF21B, KIT, KLHL17, KMT2B, KMT5B, KRT18, KYAT1, LAPTM5, LARP1, LBR, LCP2, LENG8, LEP, LGALS3, LGALS3BP, LGALS8, LGALS9, LGMN, LILRB3, LILRB4, LMO1, LPL, LPXN, LRRC1, LRRC25, LRRC34, LRRC61, LRWD1, LSP1, LST1, LTB, LY6E, LY86, LYL1, LYVE1, M6PR, MAF, MAMDC2, MAN2A2, MAN2B1, MAN2B2, MANBA, MAP2K5, MAP3K5, MAP3K6, MAP4K1, MAPK14, MAPKAPK3, MARCHF1, MARCO, MATK, MAX, MBD6, MBLAC1, MBOAT1, MBP, MBTPS2, MCF2, MCOLN2, MCPH1, MCRIP2, MCTP1, MDM2, MED15, MEIS1, METTL27, MFSD6, MGST2, MIA2, MID1, MIF4GD, MITF, MLEC, MOCS1, MOGS, MPEG1, MPL, MPO, MRC1, MRI1, MRPS15, MRPS26, MS4A3, MS4A4A, MS4A7, MSI2, MSR1, MTF2, MTFR2, MTHFD1, MTHFD1L, MTM1, MTMR1, MYB, MYBBP1A, MYBPC3, MYCN, MYD88, MYL2, MYL6B, MYO1F, MYO1G, MYOM1, NAA40, NAA60, NAF1, NAGA, NBEAL2, NCEH1, NCF1, NCF2, NCKAP1L, NCOA2, NEFH, NEURL3, NFAM1, NFATC1, NFATC2, NFE2, NFKBID, NFS1, NFXL1, NHERF1, NHLRC1, NINJ1, NIPSNAP1, NLRC4, NOL6, NOL8, NOP2, NOP56, NR1H3, NRGN, NRROS, NSUN2, NT5DC1, NUDT6, NUP62, NUPR1, NXPE3, OAS2, OCIAD2, OGFOD2, OGFRL1, ORAI2, ORAI3, OSBPL7, OSGIN1, OXCT1, P2RX1, P2RX4, P2RY1, P2RY12, P2RY13, P2RY14, P2RY6, PAF1, PAFAH2, PAICS, PAK1, PAN3, PAQR7, PARL, PARP10, PARP9, PARVG, PCBD1, PCYT2, PDCD1LG2, PDCD2, PDE3B, PDE4A, PDLIM2, PDLIM4, PDXK, PDZK1, PER3, PERP, PEX26, PEX5, PEX7, PGLYRP1, PGLYRP2, PHF11, PHGDH, PHKA2, PHLDB3, PHTF2, PIAS1, PIGQ, PIK3AP1, PIK3CD, PIK3CG, PIK3R1, PIK3R5, PILRA, PLA2G4A, PLAC8, PLCB2, PLCG2, PLEK, PLEKHO2, PLSCR1, PLXDC2, PMAIP1, PML, PNPLA2, PNPLA7, POLD2, POLE, POLR3E, PPFIBP2, PPIF, PPM1H, PPP1R15A, PPP2R3C, PRAM1, PRC1, PRKAG1, PRKCA, PRKCD, PRKCQ, PRLR, PRODH, PRP4K, PRTN3, PSD3, PSD4, PSEN2, PSENEN, PSMB10, PSMB8, PSMB9, PSME1, PSMG1, PSTPIP1, PSTPIP2, PTAFR, PTBP1, PTGER2, PTGER3, PTGS1, PTGS2, PTK2B, PTPN11, PTPN18, PTPN22, PTPN6, PTPN7, PTPRC, PTPRCAP, PTPRE, PTPRJ, PTPRO, PTS, PYCARD, PYGL, PYROXD2, QDPR, QPRT, RAB29, RAB32, RAB37, RAB38, RAB3IP, RAB43, RAB44, RAB4A, RAC2, RALY, RAMP1, RANBP3, RAP1B, RASGEF1B, RASSF5, RBM19, RBM34, RBM47, RELA, REXO4, RFC2, RGS1, RGS10, RGS14, RGS18, RHBDF2, RHOF, RIPOR2, RMND1, RNASE6, RNASEL, RNF130, RNF149, RNF167, RNF208, RNF213, RNF220, RNF8, RPL13A, RPP14, RPS11, RRN3, RUNX1, S100A1, S100A4, SAFB2, SAMHD1, SAP25, SART3, SASH3, SATB1, SCAMP3, SCAP, SCO2, SEC11C, SELENBP1, SELL, SELP, SELPLG, SEMA4B, SEMA4D, SESN1, SET, SETBP1, SETD1A, SF3B3, SFI1, SFMBT2, SFRP2, SFXN2, SGF29, SH2D5, SH3BP1, SH3BP2, SH3KBP1, SHARPIN, SIGLEC5, SIRPA, SIRT3, SIRT5, SIRT7, SLA, SLA2, SLC11A1, SLC15A3, SLC16A12, SLC17A9, SLC22A3, SLC24A3, SLC25A45, SLC28A2, SLC2A3, SLC35C1, SLC35D3, SLC35G1, SLC37A1, SLC38A1, SLC39A11, SLC3A2, SLC40A1, SLC48A1, SLC50A1, SLC5A11, SLC5A6, SLC68A1, SLC6A13, SLC7A4, SLC7A8, SLCO4A1, SLFN12, SLFN13, SMYD3, SNAPC4, SNX18, SNX20, SOAT2, SP110, SP140, SPAG7, SPEG, SPI1, SPIC, SPN, SPNS2, SPNS3, SRGAP3, SRGN, SRM, SRP68, SSH3, ST6GALNAC2, STAG3, STAP1, STARD10, STAT4, STK17B, STK4, STXBP2, SUV39H2, SYNGR2, TAB2, TALDO1, TANK, TAOK3, TAP2, TAPBP, TAPBPL, TARBP2, TBC1D10B, TBC1D10C, TBC1D31, TBC1D5, TBXAS1, TCHP, TCIRG1, TEF, TEP1, TFF1, TGM1, THNSL1, THOC6, TIMD4, TIMM10, TIPE2, TLE2, TLE6, TLN1, TLR1, TLR2, TLR7, TM7SF3, TMCO4, TMEM106A, TMEM150B, TMEM219, TMEM229B, TMEM42, TMEM51, TMEM53, TNF, TNFAIP8, TNFRSF1B, TNFSF14, TNIP2, TNNI2, TOB2, TOM1L1, TOMM34, TOR3A, TPK1, TRAF3, TRAF3IP3, TRAPPC6A, TREM2, TREML2, TREX1, TRIM14, TRIM41, TRIM44, TRIM6, TRMT1, TRMT2A, TRMT2B, TRPV4, TSC22D3, TSLIG3C, TSPAN32, TSPAN4, TSPAN8, TSPOAP1, TTC39B, TTC7A, TUBA1C, TUBA8, TYROBP, UAP1L1, UCHL5, UNC119, UNC13D, UNC93B1, UPF3B, USE1, USP14, USP18, VAMP8, VAPA, VAPB, VAV1, VEGFB, VILL, VIPR1, VIPR2, VKORC1, VPS13B, VPS18, VPS52, WAS, WDFY4, WDR13, WIZ, WWP2, YTHDC1, YTHDF2, ZBTB6, ZC3HAV1, ZEB2, ZER1, ZFP36L2, ZFYVE27, ZMIZ2, ZNF18, ZNF296, ZNF512B

Column: supp_gad.253302.114_Table_S3.xlsx-Cluster2-GeneName
Caption: Supplemental Material
Genes (556): AASDH, ABCC3, ACTR5, ADAMTS13, ADAT1, ADGRG5, ADGRG7, AGFG2, AGO2, AK2, AKAP13, AKT2, AMIGO1, ANGPTL4, ANKHD1, ANKRD26, ANP32B, ANP32E, ARHGEF10L, ARID5A, ARL6IP4, ARRDC4, ASB7, ASCL2, ASXL2, ATAD2, ATAD5, ATL3, ATP2B4, ATP9B, AVEN, B9D2, BCL9, BCLAF1, BCOR, BDP1, BEGAIN, BEND4, BEX4, BIN3, BRD3, BRI3BP, C1QBP, CACNA1A, CAD, CAP2, CAPRIN2, CARD11, CARD9, CARMIL2, CASC3, CCDC15, CCND3, CCNF, CCNL1, CDC20, CDC40, CDC7, CDCA2, CDCA5, CDCA7, CDK10, CDK12, CDV3, CEBPZ, CENPH, CEP55, CEP70, CERCAM, CFLAR, CHERP, CITED2, CLCN3, CLINT1, CMTR2, CNKSR3, COX4I2, COX7A1, CPA3, CPEB4, CREG1, CRY2, CSF2RB, CST7, CTCF, CTDSPL, CTSE, CTU2, CUBN, CUL3, CWC22, CXCL11, CYLD, CYRIA, CYTH3, DCAF12L2, DCC, DCP2, DCTPP1, DDX19B, DDX21, DDX46, DDX5, DEDD2, DEK, DENND4A, DENND4C, DEPDC1B, DEPDC5, DGKD, DGUOK, DHTKD1, DHX16, DHX35, DHX37, DHX9, DIS3, DKKL1, DLG1, DLG3, DMTF1, DNAAF5, DNAJC2, DNAJC21, DNAJC5, DOLPP1, DPH5, DTL, DTNBP1, DYRK3, E2F3, E2F8, ECHDC1, ECHDC2, ECSIT, EEF1D, EFCAB7, EFCC1, EIF1AD, EIF3C, ELF4, ELK4, EMD, EMID1, EMILIN2, EP400, EPB41, EPC2, ERG, ETNK1, EVC2, EWSR1, EXOSC7, FAM117A, FARS2, FBL, FBXL20, FBXO7, FGFR1OP2, FLCN, FLT3LG, FMN1, FMR1, FOLR1, FRAT2, FRMD4B, FTH1, G3BP1, G6PC3, GABARAPL1, GABPB2, GADD45GIP1, GAN, GAS2L3, GATAD2B, GEM, GFI1B, GJA8, GMFG, GNG10, GPATCH4, GPCPD1, GPRASP1, GRAMD1B, GRAP2, GRM4, GSK3A, GSK3B, GSTCD, GTF3C4, H1-1, H1-4, H2BC14, HAUS4, HAUS8, HCFC1, HEATR1, HERC4, HIPK1, HMGA1, HMGA2, HNRNPD, HNRNPF, HNRNPH1, HOMER1, HOMEZ, HOOK2, HOXA10, HOXA6, HOXA7, HPDL, HSD17B8, HSP90AA1, HSP90AB1, HSPA4L, HSPD1, HSPE1, HSPH1, HTRA2, HUWE1, HYI, IFT57, IGF2BP2, IL16, IL18RAP, IMPA2, IMPDH2, INHBE, INPP5F, INSIG1, INTS2, IPO7, IRF2BP2, ITGB5, JAK2, JUN, JUND, KAT2A, KCTD12, KDM3B, KDM5B, KDM5C, KLHDC9, KLHL15, KMT2E, KMT5A, KRTCAP3, LCE1C, LDHB, LGALS2, LIM2, LIN28B, LLPH, LMBRD2, LPIN2, LRRC45, LRRC47, LRRC8B, LSM14B, LSM2, LTA, LUC7L2, MACROD1, MACROH2A1, MAGT1, MAML3, MAPK6, MAT2A, MBLAC2, MBNL1, MCM10, MCM7, MCU, MDM4, MEAF6, MEF2C, MFSD2B, MIB1, MICALL2, MIEF1, MLLT10, MNS1, MNT, MOB3A, MRM1, MRPL24, MRPL36, MRPS25, MRPS30, MRPS34, MRTFA, MSH2, MSH3, MSH6, MSL2, MTMR3, MUC13, MYH6, N4BP2, NAA50, NAP1L1, NAT10, NCOA4, NCOA7, NEMP1, NFKB1, NFYC, NIFK, NLGN2, NMNAT3, NMRAL1, NOC2L, NOL9, NOLC1, NOTCH2, NOXA1, NPEPPS, NPLOC4, NR2C2, NRG4, NSD1, NSMCE4A, NUCKS1, NUDT12, NUDT19, NUP153, NUP210, NUP58, ODF2L, OGA, OLA1, OSBPL1A, OTUD4, OXA1L, PABPC1, PABPC4, PANK3, PAOX, PBRM1, PBX2, PCBP1, PCGF5, PCM1, PCNT, PCSK4, PDPK1, PER1, PGAP2, PGS1, PHETA2, PHKG2, PHRF1, PHYKPL, PI4K2B, PIGO, PIGV, PIK3CB, PIP4K2A, PKMYT1, PLAGL2, PLCL2, PLD6, POLI, POLR1A, POLR2J, POU2F2, PPA2, PPAN, PPAT, PPM1B, PPP3CB, PPP4R3B, PRG2, PRIM1, PRKAR2B, PRKG1, PRPF38B, PRPS1, PSAT1, PSIP1, PSME2, PTBP3, PTGES3, PTP4A2, PTPN21, PUM1, PUM2, RAD18, RAD50, RAD54L, RAE1, RANGRF, RBM15B, RBM27, RELL2, REPIN1, RERE, REST, RFC5, RFFL, RFNG, RHOT2, RIOX2, RMND5A, RNF126, RNF141, RNF20, RNF38, RNF6, RNMT, ROCK2, ROMO1, RPGRIP1, RPRD1B, RPRD2, RPS6KA1, RRP15, RSAD1, RSBN1, RUVBL1, S100A5, S100G, SAFB, SAMSN1, SDAD1, SELENOP, SENP3, SETD6, SETD7, SF1, SFXN1, SGSM2, SHMT2, SHROOM4, SIK1, SIPA1L3, SIVA1, SLC16A10, SLC16A6, SLC19A1, SLC22A4, SLC25A13, SLC33A2, SLC35A3, SLC39A4, SLC43A2, SLC75A1, SMARCC1, SMC4, SMC5, SMOC1, SMPD4, SMYD2, SOCS4, SOD2, SORD, SPATA3, SPOP, SPP2, SRRM1, SRRM2, SRSF1, SRSF2, SRSF4, SSB, SSRP1, STARD7, STAT3, STAT5A, STIM1, SVIP, SYCE2, SYNGR1, SYNRG, TADA2A, TAF1, TAL1, TAOK1, TARS2, TBC1D25, TBC1D9B, TBL1XR1, TCF20, TCOF1, TERF1, TET1, TET3, TGS1, THAP7, THUMPD1, TIMM44, TJP3, TLCD1, TMEM141, TMEM41A, TMEM91, TNNT1, TONSL, TOX, TPD52, TPRKB, TRADD, TRIM56, TRMT112, TRMT61A, TRPV2, TST, TTLL4, TTPA, TTYH2, TXLNA, TXN2, UBA7, UBASH3A, UBE2Q2, UBP1, UBTF, UBXN2A, UHRF1, UMPS, UQCR11, USP48, VMA22, VPS13A, VPS36, WASF2, WDHD1, WDR12, WDR43, WDR46, WDR48, WDR55, WDR76, WDR91, WHAMM, XK, XPO4, XPO5, XRCC3, XRCC6, YDJC, YTHDF3, YWHAG, YWHAZ, ZBTB16, ZBTB37, ZBTB43, ZBTB44, ZC3H13, ZDHHC15, ZFAND5, ZFP62, ZFP64, ZNF394, ZNHIT6, ZNRF3

Column: supp_gad.253302.114_Table_S3.xlsx-Cluster3-GeneName
Caption: Supplemental Material
Genes (1113): ABAT, ABHD1, ABHD4, ABI3, ACAP2, ACBD3, ACER2, ACKR3, ACTA2, ACTR1A, ACVR1, ADAM15, ADAM9, ADAMTS10, ADCY4, ADCY6, ADGRA2, ADGRF5, ADGRG6, ADNP, AEBP1, AFAP1L1, AFAP1L2, AFG1L, AGA, AGR2, AGRN, AHNAK, AJAP1, AJUBA, AKAP12, ALDH4A1, ALDH6A1, ALG5, ALKBH1, ALOX12, AMIGO2, AMIGO3, AMOT, AMOTL2, ANGPTL3, ANKMY2, ANKRA2, ANKRD33B, ANKRD46, ANO10, ANXA2, ANXA5, AP3D1, AP3M1, AP3M2, APAF1, APH1B, API5, APLP2, APOBEC2, APP, APRT, ARF1, ARF4, ARFGEF2, ARFIP2, ARHGAP28, ARHGAP31, ARHGAP8, ARHGEF7, ARL4D, ARMC6, ARMCX1, ARMCX2, ARMCX3, ARMCX6, ARPC1A, ARRB1, ARSA, ARSJ, ASAH2, ASAP2, ASB1, ASS1, ASTN1, ATF3, ATG16L1, ATG4B, ATL2, ATP10D, ATP11A, ATP6AP1, ATP6V0A1, ATP6V0D1, ATP6V0E2, ATP6V1B2, ATP7A, ATPSCKMT, ATRN, AVL9, B3GALT1, B3GALT6, B4GALT3, BACE2, BAZ2B, BCAM, BCAT2, BCL6B, BHLHE40, BICD2, BIK, BMP6, BMX, BNIP3L, BRAF, BRWD1, BTBD6, BTD, BTG2, BTG3, C1QTNF6, C1QTNF7, CABLES1, CADPS2, CALU, CANX, CAPN2, CAPN7, CARD10, CASP14, CASP6, CASQ2, CAST, CAV2, CAVIN1, CAVIN3, CBFB, CCDC102A, CCDC110, CCDC117, CCDC120, CCDC125, CCDC25, CCDC3, CCDC32, CCDC66, CCDC80, CCNJL, CD2AP, CD2BP2, CD34, CD93, CDADC1, CDAN1, CDC123, CDC42EP2, CDH4, CDIPT, CDR2L, CENPA, CENPT, CEP350, CERS4, CFI, CFL1, CHD3, CHN2, CHPT1, CHRDL1, CHST2, CHST7, CHST8, CKAP2L, CLCN7, CLDN5, CLEC14A, CLIP2, CLK3, CLN5, CLPTM1, CMTM8, CNNM2, CNPY1, CNPY4, COBLL1, COL18A1, COL4A1, COL4A2, COL5A2, COP1, COPE, COPG1, COPS8, COQ9, CORO1C, CORO2B, COX6A1, CPQ, CREB3L1, CRELD1, CRIP2, CRISPLD1, CROT, CRTAP, CRYAB, CS, CSAD, CSNK2A2, CSRP2, CTBP2, CTNNA1, CTNNA2, CTSH, CTSK, CTSL, CTXN1, CUL4A, CWC25, CX3CL1, CYB561, CYBRD1, CYFIP1, CYP1B1, CYP20A1, CYP26A1, CYP26B1, CYP4B1, DAB2IP, DAP, DCTN6, DDA1, DDB1, DDIT4, DDX1, DEGS1, DENND2A, DENND3, DERL1, DERL3, DHH, DHRS3, DHRS4, DIP2B, DISP1, DKK2, DLC1, DLD, DLL1, DLL4, DMWD, DNAJB9, DNAJC16, DNAJC8, DNASE1L1, DNPEP, DOCK11, DPAGT1, DPY19L3, DPYSL3, DTX3, DUOX1, DUSP26, DUSP29, DUSP3, DYNC1H1, DYNC1I2, DYNLT3, DZIP1L, ECI2, ECM1, ECM2, EDEM1, EDEM3, EDN1, EFEMP1, EFNB2, EGFL8, EHD2, EID2, EIF2B2, EIF3G, EIF4G2, ELK3, EMC4, EMCN, EML1, EMP1, EMP2, ENG, ENTPD4, EPAS1, EPHA4, EPHX2, EPN1, ERBIN, ERO1B, ESYT1, ETS2, EVI5, EVL, EXOC5, EXOC6B, F11R, F2R, FAABTP, FADS1, FAH, FAM107A, FAM13A, FAM167B, FAM171A1, FAM174B, FAM20A, FAM234A, FAM3A, FAM78A, FAS, FBH1, FBLIM1, FBLN2, FBLN5, FBN1, FBXL17, FBXL5, FBXL7, FBXO10, FBXO25, FBXO45, FBXW9, FDX1, FEM1B, FGD5, FGF1, FGF4, FIS1, FKBP10, FKBP9, FLNA, FLNB, FLVCR2, FNBP1L, FNDC1, FNDC3B, FOXC2, FOXO1, FRK, FRMD3, FRY, FSTL1, FUCA1, FXR1, FZD4, FZD6, GABBR1, GABRA1, GABRB3, GALM, GALNT14, GALNT4, GAP43, GAS2L1, GASK1B, GATA3, GATA6, GBP1, GCC1, GCC2, GCG, GCH1, GCOM1, GDAP2, GDF6, GDI1, GFOD2, GFPT1, GGA2, GGCX, GIMAP4, GJA4, GJA5, GLCE, GLIS2, GMEB2, GNA11, GNAI3, GNAQ, GNAS, GNGT2, GNPTG, GOLIM4, GOLM1, GOLT1B, GOSR2, GP1BA, GPATCH3, GPKOW, GPM6A, GPR107, GPR135, GPR137B, GPR156, GPR4, GREB1L, GRIK4, GRK5, GRSF1, GSG1, GSTA4, GTF2E2, GTF2IRD1, GTF3C3, GTPBP2, GUCY1B1, GXYLT1, GYPC, HACE1, HACL2, HAS2, HDAC1, HEBP1, HECTD1, HERC2, HEY2, HIF1AN, HMCN1, HMOX1, HMOX2, HOGA1, HOXA1, HPGD, HRCT1, HS3ST3A1, HS6ST1, HSPA12B, HTRA1, HUS1, HYAL1, HYAL2, HYCC1, ICAM1, ICAM2, ID1, ID2, IDO2, IFT122, IFT172, IGDCC4, IGF1, IGF2BP3, IGF2R, IGFBP5, IGLL1, IL1R1, IL2RG, IL33, IL6ST, IMMT, IMPDH1, INPP5A, INPP5K, IP6K1, IP6K3, IQSEC2, IRF6, IRGQ, ISCA1, ISL1, ITGA8, ITGB1, ITM2A, ITM2B, ITPKC, ITPR2, ITPR3, ITPRIPL2, JAG1, JAGN1, JAK3, JMJD7, KANK1, KANK2, KANK3, KAT6A, KBTBD7, KCMF1, KCNC4, KCNK6, KCP, KCTD10, KDELR2, KDM3A, KDM6B, KIF1B, KIF1C, KLF12, KLF2, KLF4, KLF7, KLHDC10, KLHDC3, KLHL13, KLHL22, KLHL29, KLHL35, KLHL5, KLHL6, KLHL7, KLHL8, KPNA6, KRAS, KRT15, KRT23, KRT79, KTI12, LAMA3, LAMB2, LAMB3, LAMC2, LAMC3, LAMP2, LAPTM4A, LAPTM4B, LASP1, LATS2, LBP, LCLAT1, LENG9, LEPROT, LGR5, LHFPL2, LHFPL6, LIFR, LIMS2, LMO7, LNX2, LONRF3, LRPAP1, LRRC4, LRRC42, LRRC58, LRRC8A, LRRN2, LRTM2, LSR, LTBP3, LTBP4, LUZP1, LY6G6D, LYPD6, LYPLAL1, LYZL6, MACF1, MAGED2, MAL, MALL, MAML1, MAMSTR, MAN1C1, MAN2A1, MAP2K1, MAP4K2, MAP6, MAPK12, MAPK3, MAPRE2, MAPRE3, MAPT, MAST4, MBD4, MBNL2, MCFD2, MDP1, MECP2, MEGF6, MESD, MEST, METTL17, MFAP5, MFGE8, MFN2, MFSD1, MIA3, MITD1, MLXIPL, MMP14, MMP2, MMRN2, MMUT, MOAP1, MOCOS, MPHOSPH8, MPPE1, MRGPRE, MRPS6, MSRB1, MSS51, MT-CO1, MT-CYB, MT-ND4, MTAP, MTHFR, MTMR11, MTMR12, MTUS1, MXD4, MXRA8, MYH10, MYL6, MYLK, MYO19, MYO1C, MYO1D, MYO5B, MYRIP, NACC2, NADSYN1, NAGLU, NAIF1, NAPA, NAPG, NAV1, NBR1, NCAM1, NCK1, NCKAP1, NCKAP5, NCKIPSD, NDEL1, NDP, NDST1, NDST2, NDUFS1, NECAP1, NECAP2, NEDD4, NEDD8, NEK2, NFIB, NFRKB, NHERF2, NHSL2, NIBAN2, NIN, NIPAL2, NKAIN3, NOD1, NOS3, NOSTRIN, NOTCH4, NPC1, NPC2, NPFF, NPNT, NPR1, NPR3, NPY5R, NR2F2, NRP1, NTNG1, NXNL2, NXPE4, OBSL1, OCIAD1, OIP5, OPHN1, ORC2, OSBPL2, OSBPL5, OSMR, P3H3, P4HA3, P4HB, PABPC1L, PAK5, PALLD, PALMD, PAPSS2, PARP1, PARP6, PBXIP1, PCCA, PCDHB3, PCDHGA1, PCSK5, PCSK7, PDE2A, PDE3A, PDE9A, PDGFD, PDGFRL, PDHA1, PDLIM3, PDLIM7, PECAM1, PGAM1, PGK1, PGRMC1, PHLDB2, PHLPP1, PIAS2, PIAS3, PICK1, PIEZO1, PIGC, PIGY, PIK3R4, PIMREG, PIP4P2, PITPNA, PKD2, PKN3, PLA2G4C, PLA2G7, PLAGL1, PLCD1, PLCD3, PLD1, PLD2, PLEC, PLEKHG5, PLOD3, PLPP1, PLPP3, PLPP5, PLSCR2, PLSCR3, PLTP, PLVAP, PLXNA4, PLXNB2, PLXND1, PM20D1, PMEPA1, PMPCA, PNOC, POGLUT1, POLG, POLR3A, POMGNT1, POP4, POU5F2, PPCDC, PPDPF, PPFIA1, PPIC, PPM1F, PPM1K, PPM1L, PPME1, PPP1R1A, PPP1R21, PPP1R3D, PPP1R9A, PPP2R2A, PPT2, PREX2, PRKAG2, PRKAR1A, PRKCSH, PRKD3, PROKR2, PROS1, PRR5, PRRG3, PRRT4, PRSS23, PSEN1, PSMB2, PSMD5, PTCD1, PTCHD1, PTDSS1, PTGFR, PTGR3, PTPN12, PTPN9, PTPRB, PTPRF, PTPRR, PURB, PWWP2A, PWWP2B, PYY, RAB19, RAB3B, RAB3D, RAB5A, RAI2, RAMP2, RAP1GDS1, RASL10A, RASSF9, RBBP5, RBFOX1, RBMS2, RBP7, RBSN, RC3H1, RCAN1, RCOR3, RDH13, REC8, RECK, REEP2, REEP5, RER1, RET, RFT1, RFTN1, RGMB, RGS2, RGS3, RHOA, RHPN2, RILP, RIN1, RIPOR3, RIPPLY3, RMDN3, RMND5B, RNASE12, RNF111, RNF19A, RNF217, RNF24, RNF34, RNPS1, RPH3AL, RPL10, RPL29, RPP25, RPS6KA4, RRAS, RRBP1, RRP8, RTCA, RTN4, RUNDC1, RUSC1, RUSC2, RXYLT1, S100A11, S1PR2, SACM1L, SALL2, SALL3, SAMD1, SAP18, SAR1A, SARAF, SAT1, SCD5, SCIN, SCLY, SCMH1, SCX, SDC3, SDCBP2, SDF2, SDF4, SEC22B, SEC24C, SEC31A, SEC62, SEC63, SELENON, SEMA3G, SEMA7A, SERF2, SERINC1, SERPINB9, SERPINE1, SETX, SH3GL2, SH3TC2, SHANK3, SHE, SHROOM2, SIX5, SKIC2, SKIL, SLAIN2, SLC10A4, SLC12A5, SLC12A7, SLC16A13, SLC22A14, SLC22A15, SLC25A35, SLC25A4, SLC27A2, SLC30A1, SLC30A9, SLC31A2, SLC35B3, SLC35F1, SLC35F5, SLC38A2, SLC39A10, SLC41A1, SLC41A3, SLC61A1, SLC71A2, SLC7A14, SLC9A6, SLIT3, SLMAP, SMAD7, SMPDL3B, SMTNL1, SMUG1, SMYD4, SNED1, SNIP1, SNRK, SNX15, SNX3, SOST, SOX17, SOX7, SPACA1, SPACA3, SPAG1, SPAG9, SPARCL1, SPATA1, SPIN4, SPOCK3, SPON2, SPRYD3, SRPRA, SRPRB, SRSF5, SSPN, ST3GAL2, ST3GAL5, ST6GAL1, ST6GALNAC3, ST7L, ST8SIA6, STAP2, STARD3, STARD8, STARD9, STAU1, STMN2, STRN4, STT3B, STX12, STX3, STX7, STXBP1, STYK1, SUDS3, SYDE1, SYNPO, SYT11, SYT15, SYVN1, TAMALIN, TAOK2, TAX1BP3, TBC1D2B, TBC1D30, TBC1D8B, TBCE, TBX20, TBXA2R, TCN2, TCTA, TDRD7, TEK, TENT4A, TFEC, TGFB1I1, TGFBR2, TGFBRAP1, THAP11, THBD, THBS3, THSD1, THSD7A, THSD7B, TIAM2, TIE1, TINAGL1, TLCD3A, TM2D2, TM4SF1, TM6SF1, TM9SF4, TMBIM1, TMC6, TMC7, TMCC3, TMED10, TMED9, TMEFF2, TMEM100, TMEM106B, TMEM109, TMEM119, TMEM129, TMEM165, TMEM200A, TMEM214, TMEM229A, TMEM255B, TMEM43, TMEM44, TMEM50A, TMEM68, TMOD3, TMTC3, TMX4, TNNI1, TNS1, TNS3, TOLLIP, TPRA1, TPRG1L, TRAF5, TRAF7, TRAM1, TRERF1, TRH, TRIB2, TRIM24, TRIM3, TRIM32, TRIM46, TRIM63, TRIM68, TRO, TRPC4AP, TRUB2, TSC22D1, TSG101, TSHZ2, TSPAN18, TSPAN3, TSPAN6, TSPYL2, TTBK2, TTC28, TTLL1, TUBB2A, TULP4, TXNDC12, TYW2, UBA1, UBA5, UBN2, UGGT1, UNC50, UPB1, UPK1B, URGCP, USHBP1, USP22, VAMP2, VAMP3, VANGL1, VAT1, VEGFD, VIM, VMAC, VPREB1, VPS13D, VPS50, VSIG2, VTA1, VTI1B, VWF, WDR37, WDR5B, WFDC1, WFS1, WHRN, WIPF1, WIPF2, WIPF3, WLS, WNK4, WNT11, WNT9B, XKRX, XPNPEP1, YAP1, YIF1A, YIPF5, YPEL2, YPEL3, YWHAE, ZBTB20, ZBTB39, ZBTB4, ZBTB46, ZCCHC14, ZCCHC24, ZDHHC12, ZDHHC18, ZDHHC20, ZDHHC3, ZDHHC6, ZDHHC7, ZEB1, ZFP36L1, ZFP69, ZFP92, ZFYVE1, ZFYVE21, ZMYM2, ZMYND11, ZNF235, ZRANB1, ZWINT

Column: supp_gad.253302.114_Table_S3.xlsx-Cluster4-GeneName
Caption: Supplemental Material
Genes (757): ABCA3, ABCA7, ABCC5, ABCD1, ABCD4, ABHD14B, ACAA2, ACAD11, ACCS, ACKR1, ACKR5, ACRBP, ACTB, ADAR, ADARB1, ADCK2, ADGRL4, ADM, ADPGK, ADRA2A, ADRB1, ADSL, AFF1, AHR, AHSA1, AKAP8L, AKAP9, AKNA, ALG3, ALPK3, ALS2CL, ANKRD10, ANKRD11, ANKRD13A, ANKRD16, ANKRD17, ANKRD29, ANKRD44, ANKZF1, ANLN, ANPEP, ANXA1, AP1G1, AP1M1, AP1S1, AP2M1, APPL2, AQP1, AQP11, AQR, ARAF, ARHGAP23, ARHGEF4, ARID3B, ARMC8, ARPC2, ARRB2, ART4, ASAH1, ASCL1, ATF2, ATG16L2, ATG4C, ATP13A1, ATP13A3, ATP2A2, ATP5F1A, ATP6AP2, ATP6V0C, ATP6V1C1, ATRX, ATXN2L, AVPI1, AXL, AZIN1, B2M, B4GALNT2, B4GALT1, B4GALT4, BACE1, BCAP31, BCL3, BECN1, BLTP3B, BMP2, BMPER, BNIP2, BPHL, BPTF, BST2, BTBD9, CALCRL, CALML4, CAMK2D, CAMKK2, CAMTA2, CAPN5, CASP4, CASP8, CAVIN2, CBFA2T3, CBX6, CCDC47, CCDC6, CCDC88C, CCDC97, CCNA2, CCNDBP1, CCNI, CCNL2, CCPG1, CCS, CCT3, CCT7, CD164, CD55, CD84, CDK19, CDK5RAP3, CEMIP2, CEP250, CERS5, CFB, CHEK2, CHKB, CIC, CIMAP1B, CIZ1, CKB, CLCA1, CLCA2, CLEC4G, CLK1, CLTA, CLU, CNPY2, COG7, COLGALT1, COMMD4, COMMD9, COPA, COPS7A, CORO7, COX7A2L, CPT1A, CPXM1, CRAMP1, CRB1, CREBZF, CRIP1, CSF1, CSRNP1, CST3, CSTB, CSTF2T, CTSW, CXCL1, CXCL16, CYB561A3, CYB561D2, CYB5R1, CYP7B1, CYTL1, D2HGDH, DAB2, DBNDD2, DCAF11, DCAF12L1, DCP1A, DDHD2, DDX17, DDX4, DDX42, DEAF1, DENND5A, DHX15, DHX30, DNAJC11, DNMT3A, DPF2, DPM2, DPP4, DUSP16, DYNC2I2, EDNRB, EEF2, EFHC2, EGR1, EHD3, EHD4, EIF2AK2, EIF4EBP3, EIF4H, ELL, ELOA, EMB, EMP3, ENPP4, ENTPD1, EPS15L1, EPS8, ERCC6L, EXD2, EZR, FABP5, FAM13B, FAM168A, FAM50A, FAM76B, FANCM, FARSB, FBXO9, FCGRT, FCHSD2, FIG4, FKBP1B, FMO1, FMO5, FN1, FNIP1, FNTA, FOS, FOSB, FOSL2, FOXJ3, FOXP1, FOXRED1, FUCA2, FXYD5, FYCO1, GABRB2, GAK, GALNT2, GANC, GAS6, GATA4, GBA2, GBP2, GBP4, GBP6, GIMAP1, GIMAP8, GKAP1, GLB1, GLUL, GMIP, GMPPA, GNA13, GNS, GOLGA4, GPD2, GPM6B, GPR146, GPRASP3, GRAMD1C, GRIK5, GRIN2C, GRN, GSDMD, GSTM1, GSTP1, GSTT2, GTF2IRD2, H2AC25, HACD3, HARBI1, HARS1, HAUS5, HDAC10, HDC, HEATR5B, HERC3, HEXA, HEXIM1, HFE, HHEX, HIF3A, HIPK3, HIVEP2, HK1, HNRNPA0, HNRNPA2B1, HNRNPA3, HNRNPM, HNRNPR, HNRNPUL2, HOPX, HPCAL1, HPS4, HSD17B11, HSD3B7, HTR2A, IARS1, IFFO1, IFI27L1, IFI44, IFIT1, IFIT2, IFITM2, IGF1R, IGSF3, IKBKB, IL15, IL17RC, IL1B, IL1R2, IL27RA, INTS6L, IRF9, ISCU, ISG15, ISY1, ITFG2, ITGA10, ITGB4, ITIH3, ITPR1, ITPRID2, IVD, JAM2, JMJD1C, JOSD1, JPT1, JTB, KAT2B, KDM2B, KDM4C, KIF18B, KLF8, KLHL2, KLHL21, KLHL28, KLK8, KMT2C, KRIT1, KRTCAP2, LACTB, LAMA5, LAMP1, LANCL3, LENEP, LEPROTL1, LGALS4, LGTN, LIMD2, LIME1, LIMK1, LIPA, LITAF, LMO4, LONRF1, LRCH1, LRRC32, LTBP1, LTC4S, LTO1, LY6G5B, LY6S, MAFG, MAGEL2, MALT1, MAML2, MAN2C1, MANSC1, MAP1LC3B, MAP2K3, MAP3K8, MAPK8IP3, MAPK9, MARVELD1, MARVELD2, MBD1, MBD2, MBNL3, MBOAT7, MCM4, MCM6, MCOLN1, ME3, MECOM, MED12, MEIS2, MERTK, MGAT1, MGAT2, MGRN1, MIB2, MINDY1, MINK1, MKI67, MKNK2, MLST8, MLYCD, MOB1A, MPI, MRPS2, MSL1, MTERF3, MX2, MYC, MYCBP2, MYLIP, MYO7A, MYO9B, NAAA, NAB2, NAXD, NCOA3, NCOR1, NCOR2, NDE1, NDOR1, NEK9, NEMP2, NET1, NEU3, NFAT5, NFIC, NFIX, NFKBIZ, NIPAL3, NIPSNAP2, NKX2-3, NOC3L, NOMO1, NPL, NPRL2, NPTN, NPW, NR2C1, NR3C1, NR4A1, NR4A2, NRBP2, NRG1, NRK, NT5C3A, NTN4, NUCB1, NUCLEOLIN, NUDT13, NUDT16L1, NUP160, OASL, OCLN, OIT3, OMA1, OMP, ORAI1, OSBPL11, OSTM1, OTULIN, P2RX7, P2RY2, PABPN1, PACSIN2, PAFAH1B1, PAK1IP1, PAM, PANK4, PARP12, PARP14, PATL1, PDAP1, PDLIM1, PDRG1, PEAR1, PHACTR4, PHC3, PHF14, PHF21A, PHKB, PHLPP2, PI16, PIK3C3, PISD, PITPNM1, PLAUR, PLBD2, PLCB1, PLEKHB2, PLEKHG2, PLRG1, PLXNC1, PNPLA6, POFUT1, POLR1B, POLR3H, POMT1, POR, POU2F1, PPARG, PPIL4, PPIP5K1, PPM1D, PPP1R12C, PPP2CA, PPP3CA, PPP4R1, PRDM16, PREB, PRICKLE1, PRKACB, PRKDC, PRMT3, PROCR, PRPSAP1, PRRC2B, PSAP, PSMB4, PSMD2, PTEN, PTGIS, PTPN13, PTTG1IP, PWWP3B, PXMP4, R3HDM1, RAB24, RAB27A, RAB27B, RAB2B, RAD21, RAD51D, RAD54B, RAF1, RALGAPA2, RANBP10, RASA4, RASGEF1A, RB1, RBBP6, RBBP7, RBL1, RBM26, RBM33, RBM5, RCN3, RCOR1, REEP4, RETSAT, RFC1, RFX1, RGL2, RHOG, RIGI, RILPL2, RIPK1, RIPK3, RIPOR1, RNASEH1, RNASEK, RNF125, RNF187, RNF44, RNPEPL1, RPL13, RPS6, RRAGC, RREB1, RTN3, RTP4, RWDD2B, S100A6, SAMD9L, SCAMP1, SCAMP2, SCAMP5, SCARB2, SCN11A, SCP2, SEC16A, SEC23IP, SEMA3F, SERINC3, SERPINF1, SFT2D2, SFXN3, SGMS1, SGPP1, SH2B3, SHISA5, SIGMAR1, SKAP2, SLC10A3, SLC12A6, SLC15A4, SLC16A2, SLC18A2, SLC1A5, SLC25A12, SLC25A32, SLC25A42, SLC26A11, SLC35B2, SLC35B4, SLC44A2, SLC46A3, SLC66A2, SLC67A1, SLC6A6, SLC7A3, SLC7A7, SLC7A9, SLCO2A1, SLIT2, SLK, SLTM, SLX4, SMAD6, SMAP1, SMARCA4, SMCR8, SMPDL3A, SMTNL2, SNRNP200, SNX10, SPEN, SPG7, SPPL3, SS18, SSBP4, ST3GAL1, STAB2, STAT2, STAT6, STK10, STMN1, STX4, SULT1A1, SUMF1, SUN2, SUPT5H, SUPT6H, SURF2, SURF6, SUZ12, TACC3, TAF1C, TAF4, TBP, TCERG1, TCF25, TCP11L2, TCTN3, TEC, TES, TEX2, TGFBR3, TGM2, THOC2, THRA, TIMELESS, TIMP2, TLE4, TLE5, TMED4, TMED5, TMEM140, TMEM147, TMEM14A, TMEM164, TMEM176A, TMEM176B, TMEM221, TMEM37, TMEM59, TMEM63A, TMEM64, TMEM86A, TNFAIP3, TNFRSF1A, TNFRSF25, TNFSF9, TNIK, TNKS, TNKS2, TNPO3, TNRC6C, TOGARAM1, TPP1, TRIM21, TRIM25, TRIM34, TRIM47, TRIM8, TRMT10B, TSLIG3B, TSPAN14, TSPAN2, TSPAN5, TSPAN7, TSR1, TTLL7, TUT7, TXNIP, TXNRD3, TYMP, UBALD1, UBAP2, UBC, UBE2D2, UBE2Q1, UBE2R2, UBE4B, UBIAD1, UBR4, UBXN1, UCKL1, UHRF2, ULBP1, UNC13B, UNK, UPF2, USP38, USP7, VAV3, VCAM1, VCP, VCPIP1, VDR, VEGFA, VEGFC, VPS26A, VPS28, VPS33A, VPS33B, VPS41, VPS4B, VRK3, WBP2, WDR24, WDR26, WDR4, WDR41, WDR45, WDR59, WNK1, XAF1, XPR1, YTHDF1, ZBTB10, ZBTB34, ZBTB40, ZC3H11A, ZC3H7A, ZDHHC1, ZDHHC21, ZDHHC4, ZFC3H1, ZFYVE26, ZMYM3, ZMYND15, ZNF106, ZNRF2, ZW10, ZYX
